Paper: PMC6563779
Gene lists read by software from the paper's tables and supplementary files (Rummagene). Names were converted to human gene symbols, whatever the organism studied; row order is not kept.

Column: Table_1.xlsx-S1_kinases-Unnamed_4
Caption: see **Supplementary Table S6**  Abbreviation list  Click here for additional data file
Genes (17): PIK3CD, PIK3C2B, PIK3C2G, PIK3CB, PIK3C3, PIP4K2C, PIK3CG, PIP4K2B, PI4KB, PIP5K1A, PIP4K2A, PIK3CA, PI4KA, PIKFYVE, PI4K2A, PIK3C2A, PI4K2B

Column: Table_1.xlsx-S2_phosphatases-Unnamed_2
Caption: see **Supplementary Table S6**  Abbreviation list  Click here for additional data file
Genes (16): INPP5D, INPP5J, MTM1, PIP4P1, INPP5B, INPP5E, INPP4B, INPP4A, SBF1, MTMR6, PIP4P2, PTEN, MTMR3, MTMR14, INPP5F, MTMR9

Column: Table_1.xlsx-S2_phosphatases-Unnamed_3
Caption: see **Supplementary Table S6**  Abbreviation list  Click here for additional data file
Genes (16): MTMR6, INPP4A, MTM1, INPP5B, MTMR14, SBF1, MTMR9, PIP4P1, INPP5D, PTEN, PIP4P2, INPP5J, INPP5E, SYNJ2, INPP4B, MTMR3

Column: Table_1.xlsx-S5_PI_5-phosphatases-Table_S5_Similariy_between_H_sapiens_and_E_histolytica_PI_5-phosphatases
Caption: see **Supplementary Table S6**  Abbreviation list  Click here for additional data file
Genes (5): INPP5J, INPP5D, INPP5E, OCRL, INPP5B
